Gene lists read by software from the paper's tables and supplementary files (Rummagene). Names were converted to human gene symbols, whatever the organism studied; row order is not kept.

Genes (517): KLHL24, KIAA1671, ANXA5, NOP16, HBEGF, CCDC86, MRPL19, WNT5A, PNRC1, TACC3, FSCN1, WWC2, PCDH20, ACSS1, DGLUCY, AVPI1, EEF2, PNO1, ARL13B, CALCOCO1, PHLDA2, SERPINB1, ATG2B, TNFRSF12A, DDX55, PHYHD1, OCLN, FOSL1, INPP4B, OASL, SH3RF2, ULBP2, N4BP2L1, SLC43A3, MCF2L, PDP1, SERPINB5, CCL20, SYCP2, ADORA2B, UBN2, SH3PXD2B, ACTG2, NOLC1, SCEL, UBA7, NCOA7, NFRKB, S100A2, THEMIS2, HSP90AA1, NFKB2, MAMLD1, SLC35A1, BZW1, PADI2, ENGASE, EPB41L4B, STOM, CPVL, DUSP5, SERPINB9, OSBPL3, ADAMTS1, ETV1, UBASH3B, ALDH1A3, SEH1L, INPP5D, ACADL, IRS2, HLA-DRA, BID, FRMD4A, BICD1, RAB11FIP1, RBM28, SH3GLB2, LARP4, CHST11, GSKIP, DKK1, AGFG2, TUBB3, USP14, RBMS1, PARP11, CAPN7, B4GALT4, MCOLN3, TARS1, STX12, RRS1, RPF1, TUBA1B, CHAF1A, SH3BGRL, CENPL, PITPNM2, CIAPIN1, CDCP1, RBMX2, CFTR, RASD1, HSPA9, DESI1, KDM6A, TOMM40, MAML3, KLF6, PIM1, PNP, MPC2, POU2F2, SLC5A3, OSBP2, SNRPA1, COXFA4L3, YWHAG, CYP4B1, TRAM1L1, TOR1A, PTHLH, TOX3, SCN2B, TTC39A, HSPA13, FBXO3, CTDSP2, NME1, MAST2, HSPA8, MACF1, HMGXB3, MUC15, GLIPR2, SLC35F2, TP53INP1, FAAH2, ODC1, SASH1, TMCC3, GDF15, CDC42EP1, FBXL16, ADAP1, PLEKHS1, SALL2, RPL22L1, HSPD1, ZBTB7C, POLR3K, MEST, EDN2, C1QTNF3, MGLL, ST14, PTPN11, TEF, DNAAF2, MAK16, NYNRIN, NT5DC3, EXOSC8, ZDHHC4, KCTD12, STRAP, FXR1, FIGN, PLD6, ANK3, RIOK1, BKGD, ADAMTS6, LMO7, CCT3, PLEKHO1, RDH13, IGFL1, LFNG, CRY1, ANLN, SOCS2, LSM10, TCIM, HNRNPAB, JMY, SLC40A1, IL36G, PIK3IP1, FAM171B, ZNF549, BAG2, CD55, DDX46, SLC6A14, HDHD2, ADAT2, TIMCC, ATG14, CYCS, PTPRM, JRK, SEPTIN11, LETMD1, NFIA, DTX4, BMAL2, PRELID3B, C16orf89, CNPPD1, SLC16A11, C16orf86, NABP1, NOL10, AP1S3, TTC23, GADD45B, CA8, LYRM7, FST, BLNK, GLIPR1, CAMK2B, DLK2, IFFO2, ZER1, STX17, PLK3, OVOL2, KIF2A, RDM1, PLAUR, PUS7, ATOSA, ATF4, KRAS, ELAPOR1, TMEM51, GFOD2, SRPX2, CFL2, SNRNP48, NAA25, NAA50, TRIM68, PIK3R3, MTFP1, TNS4, S100P, LBH, SKAP2, SLC10A5, PRR18, LRP5, MLLT6, H1-10, FCMR, SETD3, TAOK3, TMEM91, SAMD8, RASEF, FGFBP1, DOK7, AGPAT5, NBEAL2, FAM3D, SIK1, RBM25, SCYL3, EPN3, YRDC, BRIX1, UROD, TTC33, G3BP2, GPRC5A, ABCB8, SLC7A1, HNMT, NETO2, KRT17, LIPG, AP5B1, CALD1, LRP8, ACOT7, TMTC1, PIGH, CAVIN2, NBR1, ERCC6, SELENBP1, TSC22D3, EFNB2, MRPL3, ICAM1, HEY1, RPAP3, LRRC8A, SMOC1, EGR1, F3, ZSWIM3, PTP4A1, SENP3, KRT31, RND3, SLC15A2, TBC1D8, AKAP12, DUSP7, TACSTD2, SLC38A1, RAB17, HSPB8, MCAM, SELENOI, FILIP1L, PWP1, CDK19, CDR2, STEAP4, ARG2, TPM2, IGFL2, ST6GALNAC1, CHN2, DMRTA2, PPP1R16B, LIF, MT1F, ANXA3, CXCL16, YPEL3, BMF, FOLR1, UBTF, CSNK2A2, RBM43, SUV39H2, THNSL2, NOL6, SNRNP200, PCMTD2, G2E3, PIGM, RAB26, SPDL1, TM4SF1, SGMS2, TENT5C, PDK2, LTBP1, CRKL, VTCN1, ACSM3, EBNA1BP2, SLC5A6, TUBB6, OVOL1, PMAIP1, INF2, CDC25A, MYADM, SLBP, GRPEL2, SLC6A9, EMP1, PGAM5, IFT38, VMA22, CEP43, KRT80, DNAJC4, AZI2, GNL3, ZMYM3, CKB, IQCN, CFB, MMP11, RABIF, PHF7, TSPAN11, ID1, TKFC, NPTX1, OAT, MAFF, HSPE1, CREB3L1, MYL5, MYL6, PPFIBP2, DBP, MAGIX, ATP5F1B, PALLD, PLAU, TSPAN8, NOP2, F12, TP53I3, KIF23, ERI2, SAYSD1, LAMC2, TRMT6, DACT2, ZNF585B, NTRK2, SLC2A12, ADAM8, TFRC, RANBP17, URB1, FBXO28, PLEKHG2, ARL4A, NR4A1, GATA6, CSRNP1, ORC6, RETREG2, COBL, MYL9, LYAR, HSPA12A, PLLP, BTG3, SFN, RAB3D, ITGB8, SHISA2, SERPINB2, MGST2, MACC1, IPCEF1, CCN1, DCTPP1, PTGS2, FOSB, ISG20, HELLS, IQGAP2, EDN1, KCNK1, PDLIM4, TGS1, SNX18, CP, ARHGAP21, NEXN, ZNF761, ANXA11, CCT2, THBS1, IGFBP3, TRIP13, PMEPA1, RAB31, RGS7BP, RAB32, EIF2S1, ZFYVE19, ESYT1, PAPSS2, ERMAP, ATP2A2, RHOJ, LTK, CRYM, SPAG16, CD44, EFCAB13, MND1, ZNF780B, CLDN1, LETM1, WNT5B, MALT1, TTC38, PPARG, DENND1A, SENP7, CLDN7, MUTYH, DDX10, ERN2, HMOX2, MAP2, CAV1, ITGB1BP1, KRABD2, LTV1, PTP4A2, DDX21, MCU, MIMS2, WDR70, AR, FADD, TAGLN, SDC4, GNPTG, TFPI2, COTL1, SEMA3B, TTC14, POU6F1, DNAJB11, AMOTL2, SLC16A1, KCMF1, HDAC5
Column: NIHMS77781-supplement-Supplementary_table_1.xlsx-Lung_24hr-Supplementary_Table1_Differentially_expressed_genes_in_lung_and_SI_organoids_at_each_time_point
Caption: infection increased after 72 hrs in both SI and lung organoids (Fig. 4a and **Supplementary Table 1**)

Genes (400): KDM4A, HTT, ANKS6, STAT1, VSNL1, FMOD, EPHX1, ERP44, DDX60L, EP400, RIGI, PCLAF, ANPEP, ALAD, JMJD1C, MTSS1, SCML1, NSMCE2, MARVELD2, IRF7, DERL1, ZNF785, THNSL2, CCDC25, OTULINL, PSMB7, RAC3, MIER2, TSLIG3C, IFI44L, TRIP4, AIMP1, GGA1, CDC42BPA, IFIT5, DEF8, CENPT, SCFD2, PFDN5, AMIGO2, FAAP100, TRIM38, NKAP, ARHGAP28, CAPN8, SREBF1, PARP9, KLK7, OAS3, CDCA5, LMO3, CKS2, LFNG, FAM167A, HMMR, NLRC5, PSMD12, PLEKHA4, NCMAP, TROAP, SUSD4, TACC3, DDX60, MRPL48, DLGAP5, KLK11, IL20RB, PARP12, WDFY1, ZNF143, TMEM177, PLPPR1, CAPS2, ZNF626, FCGBP, MTFR2, PARP14, TGFB3, SLC38A7, H2AZ1, DMRTA2, DEFB1, FBLN7, OAS2, UBE2L6, C19orf73, BUB1, SP100, EIF2AK2, XAF1, USP18, ARMC8, DLG3, TMEM38A, CALCOCO1, CDS2, ITGB2, SLC16A1, KIAA1671, HPSE, SLC2A12, PGM2, ANAPC11, SFSWAP, FSCN1, ZCCHC4, ZNF662, MX2, ABCA2, RSAD2, ALDH3B2, CERS2, TPRN, TINAGL1, PPP1R16B, SAMD9L, NPTX1, MGLL, MGP, MICAL2, IFI44, ETV7, PIR, ERN2, FBXO4, NUSAP1, SELENBP1, MELK, IFI6, CCDC9, LYPLA2, SUSD2, DTYMK, THSD4, PTGFR, CASP3, M6PR, HERC6, C1orf116, RPS25, CEACAM1, TPX2, IGFL1, TAF1B, TAP2, KHDRBS1, CMPK2, IFITM3, SOX5, NFKB2, CEP43, SAAL1, SLC1A4, GBP1, B2M, WFDC2, PTTG1, SETD1A, OASL, ACOT13, SPECC1, CDC20, PIF1, ADAR, RPS23, DENND3, TEX2, RABEP2, CHAF1A, PTHLH, MYD88, CCNYL1, GTSE1, RPL38, ISG15, BICD1, TOPORS, WARS1, ABCC5, PLSCR1, INPP4B, PMAIP1, APP, EPSTI1, TRAPPC12, EMILIN2, EIF5A2, CRYM, CFLAR, HMGXB4, ARL2BP, WNT7A, DCP1A, HSD17B2, WNT7B, COXFA4L3, KNL1, SP110, ST3GAL6, BRIX1, FAM3D, PGM2L1, SEMA3E, RPS11, TAP1, RTP4, PID1, PIGA, KLK6, SCGB3A1, RHEB, ZNF70, MPDZ, PLAU, TMEM164, PDP1, FZD8, TENT5C, PANK3, TUBB6, PLA2G12A, KLK13, LPXN, DUSP5, LHFPL7, TNF, ARL6IP6, ZNF773, IFITM1, SAE1, LRP3, CX3CL1, BMPR1B, IFIT1, SAMD9, TENT5A, GCNT2, RUNX1, DHX58, RBM18, BCAT2, EFHD2, GPRC5A, LMNB2, VEGFB, BACH1, SLC25A42, ABHD14B, UBE2C, PNPLA2, CD109, CD151, TANK, CFAP100, CCL20, KAT2A, LMBR1L, NCAPH2, TMEM205, SDK1, ABCC3, USP9X, GDF15, SRPX2, IFI27, CUL7, SYNE4, ISG20, LYG1, TMEM156, PARM1, ZFP41, GLB1L3, PRR15L, BLM, GBP4, PRPF6, ZSCAN22, IFIH1, CEP57L1, MX1, DDR1, TSLIG1, RAB11B, OAS1, ESYT2, REEP1, FAXC, HLA-F, DMAP1, CCNB2, PNPT1, AURKB, YAF2, GTF2F2, NPAT, CLU, IL1RN, CNOT12, POLB, ECT2, SERPINB1, MAFF, APOD, FUBP1, FYB1, TRIM14, IQGAP2, NCAPH, DAGLB, NDUFA9, C3, CENPW, CRTC1, AKAP12, PIGR, RNF180, PBK, TEF, COG7, GGPS1, EEF2, STAT5A, MAD2L1, CDC6, GMCL1, MIMS2, ANLN, LAMP3, KCMF1, TRAPPC6A, CDKN2D, CCNB1, C16orf89, PHGDH, CHMP5, HELZ2, AXL, AURKA, CKS1B, CFH, MICOS10, PABPC1L, ZNF865, IFIT2, MCF2L, GATD1, RPP40, BTF3, PRC1, PLEKHG2, BDP1, ZNF445, STYX, PIMREG, GLS, INHBB, PCCA, GINM1, HHAT, MED22, PHF3, POLR2D, SOD3, ZSCAN20, SH3GLB2, ZNF610, RBM25, TRMT9B, SAMHD1, HLA-DQA1, HLA-DRA, NEK2, LRRC8A, IFI35, DTX4, PPARG, EMC2, TMEM126B, SEMA6C, ZC3H8, SLC5A1, SMOC1, HSD17B8, POLQ, FAM204A, APOBEC3G, FOLR1, DTX3L, QTMAN, EVC, QPCT, EDN2, CA13, ITGB8, LAMA2, TRO, BUB1B, PGCKA1, IFIT3
Column: NIHMS77781-supplement-Supplementary_table_1.xlsx-Lung_72_hr-Supplementary_Table1_Differentially_expressed_genes_in_lung_and_SI_organoids_at_each_time_point
Caption: infection increased after 72 hrs in both SI and lung organoids (Fig. 4a and **Supplementary Table 1**)

Genes (144): CMTM6, YIF1B, ZNF578, JMJD8, TTC9C, NRL, FANK1, MTX1, ARAF, AMOTL2, DHDH, TBC1D8, UBR7, DVL3, PSMD3, ABCB7, GKAP1, SLMAP, C2orf76, MLKL, BICD1, PSMD4, ZNHIT3, AURKAIP1, ATG7, TSTD2, UBE3D, SOCS6, HAPSTR1, ZNF287, ZNF292, PRR12, CCNY, FAM161B, TADA2B, C2orf68, ZNF326, ZFP64, DHFR2, MIIP, TNFRSF19, IFIT1, RHD, STAMBP, ZNF696, TRPV6, CDK18, BAIAP2L1, RASA1, SAMD8, ABCF2, GPATCH4, ANKAR, ZSWIM4, GABPB1, WASF3, MELK, YIF1A, LRRK1, KIF16B, ZWINT, RSPH1, PHF3, C2orf81, RBL2, TAOK2, SLC51A, CLSPN, SPDEF, NDRG1, DHX34, QSER1, RBM25, CYBA, HRH1, H1-10, MCRIP1, MARVELD2, CABLES2, MARCHF2, NUPR1, SMYD5, CMSS1, LIMA1, FARSB, SEPHS1, LAMB3, TASP1, SP3, STOM, NUP62CL, ADARB1, COX10, DENND11, EEF1AKMT1, ZNF215, PRELID1, SSPN, VPS37A, PDS5B, DEF6, PPAN, MROH1, C19orf47, MMGT1, CHMP5, PMP22, LDLRAD4, N4BP1, SRM, KIFAP3, CSNK1G3, PIK3R3, NDC80, PTGES2, GCHFR, ABCC5, DPY19L4, SIN3A, GOLT1B, STXBP2, C1orf50, ABCG5, FZD6, RBMX2, RPUSD1, NFKB2, SLC35G2, GRTP1, IRGQ, MCM5, ZNF268, BPNT2, LNX1, ZFAND2A, MYO1F, KCNK1, CCDC69, PNPLA8, ASIC3, KATNIP, CHTF18, EFHC1, GAN
Column: NIHMS77781-supplement-Supplementary_table_1.xlsx-Differentiated_SI_24_hr-Supplementary_Table1_Differentially_expressed_genes_in_lung_and_SI_organoids_at_each_time_point
Caption: infection increased after 72 hrs in both SI and lung organoids (Fig. 4a and **Supplementary Table 1**)

Genes (230): KCNK1, DEPTOR, RFK, MX1, ZRANB2, BRD4, SLC8A2, MBLAC1, DAAM1, SHCBP1, CDH3, RBMS1, PLEKHG4, NEURL3, CD101, SNN, LTV1, PLS1, POLR3E, CKAP4, ZNF281, GPSM2, TNFAIP8, ZSCAN21, SPOUT1, IFIT1, ARID2, SLC25A40, PLK4, RASD2, PIK3R2, CEP170, TRIM65, SRSF11, BORCS8, COL4A1, TRIB3, EPN2, CDK5RAP2, E2F8, ELAC1, TAX1BP1, CPEB2, TTLL6, HSP90AA1, TBC1D19, IFI6, PRELID3A, GLA, VRK1, NLRC5, DGKG, FGF2, EDN1, UBE2O, SKAP2, UTP6, NCR3LG1, TIMP3, BRME1, DHX29, MARVELD2, UPRT, CHM, OMA1, DPYSL2, AKR7A2, G0S2, MXI1, ARRDC1, LARP7, RNF183, LBH, BTBD2, RAB3D, TEAD1, OXCT1, PANK3, LRP5, SUCLG2, ZNF319, ZNF292, SQSTM1, NSUN2, ZNF239, TRMT2A, AGPAT4, POLL, MARS2, CBX5, SNRNP35, SNX21, DDX46, UNC119, SIRT1, PRXL2A, METTL14, KLHL28, MCM6, RIT1, ZFAND1, ZDHHC12, SENP7, CCDC88A, SYNE4, DESI2, PPARGC1A, MOB3A, JOSD2, CDKL5, ZSCAN26, EPS15L1, GAMT, SREK1, CHML, ADCK2, CCK, KAT6B, HSPA4L, CMPK2, HK2, IGFBPL1, GPATCH4, CDH24, ACADS, DKK3, SLC12A8, HSPH1, CENPM, STK38L, GEM, CREB5, ERMAP, PNMT, SPIN3, ZNF275, CDYL, NCDN, NPNT, PRPF38B, CWC27, FXN, TJP3, TUT1, TMEM201, NSUN7, RHPN1, SLC10A7, STX17, RYK, CBX2, USP18, CDCA8, NUDT16L1, BTN3A3, OASL, MMP11, OAS2, CPSF2, NUDT8, EP300, TMEM131L, ZFPL1, TGFBI, NOM1, TBC1D22A, IFI27, SENP1, SFT2D2, ZNF594, MICOS13, AEN, PLK2, CCDC61, JDP2, LRRC61, PPP1R12A, COG6, TRAF2, AMOTL2, PSMC2, THUMPD2, LYPD5, MYH7B, RNPC3, KLHL29, YRDC, TACC3, TDRKH, CNEP1R1, SEMA7A, FANCI, PPIL1, FAM89B, NFRKB, KLHL35, RBM4, GUCY2D, MIA, UTP11, HROB, TSC22D3, AP2B1, ZNF195, ZNF410, NID1, VMA22, IFITM3, SERTAD1, XPC, LNPK, COL9A2, CCNE1, RBM25, TENT5B, NEURL2, DIP2C, FAH, RBMS2, CHMP3, MPP1, TMEM94, CYP4F11, NKAP, BICD1, RANBP6, SQLE, FRMD5, RAB11FIP3, ZFYVE26
Column: NIHMS77781-supplement-Supplementary_table_1.xlsx-Differentiated_SI_72_hr-Supplementary_Table1_Differentially_expressed_genes_in_lung_and_SI_organoids_at_each_time_point
Caption: infection increased after 72 hrs in both SI and lung organoids (Fig. 4a and **Supplementary Table 1**)

Paper: PMC6027984
